Paper: PMC12326752
Source: Rummagene, which extracts columns of genes from supplementary tables. Genes are given as human symbols even where the study used another organism, and not in the table's order.

Column: 12888_2025_7205_MOESM6_ESM.xlsx-Sheet1-Unnamed_2
Genes (258): ABI3, ACAN, ACTN3, ACTR1B, ADA2, ADGRE2, ADGRV1, ADRA1D, ANGPTL8, ANTXR2, ARFIP1, ARHGAP10, ARHGAP30, ARL2, ARMH4, ATP5F1D, ATP6V1F, ATP6V1H, BABAM2, BAG6, BCL2L1, BCL2L11, BNIP2, BPIFB1, BST2, BZW2, C1QA, C1QB, C1QC, C1QTNF5, CALCRL, CARD9, CARHSP1, CCDC43, CCDC69, CCR4, CD19, CD209, CD300A, CDC42SE1, CEMIP2, CERT1, CHMP5, CILP, CLRN3, CNNM4, COPS7B, CORO7, CPLANE1, CPSF3, CR2, CTNNB1, CXCL12, CYBA, CYBB, DES, DHX9, DLG1, DNAJB4, DRG2, DUSP23, EFCAB14, EGF, EIF3J, EIF3K, EPHB4, ERFL, ESYT2, ETFA, EXOC3, FAM120A, FAM151A, FCN3, FERMT1, FGD4, FGR, FKBP5, FNTA, GALT, GAMT, GBA1, GCN1, GFPT1, GFUS, GNA11, GNAO1, GNG12, GPRC5B, GPRIN3, GSK3B, GSPT2, HBD, HDGF, HEBP1, HGD, HHIPL1, HLA-DPA1, HLA-DPB1, HMGB2, HMGCS2, HNRNPA2B1, HNRNPDL, HSPE1, HYAL1, IFIT1, IFIT3, IFIT5, IGFBP4, IL18, INA, ISYNA1, ITGA1, ITGAX, ITGB5, ITGB6, KARS1, KATNB1, KCNQ1, KCTD12, KIAA0408, KLK10, KLK5, KRT27, KRT33B, KRT35, KRT4, LMNB1, LOXL3, M6PR, MAMDC2, MAN1C1, MAP1B, MAP1S, MAP3K5, MAP4K4, MARCHF2, MARCKS, MARK2, MARS1, MCEMP1, MFAP2, MFAP5, MFGE8, MGAM, MINDY2, MOB3C, MPZL1, MUC5B, MVD, MYH1, MYH13, MYOM1, NCEH1, NDRG1, NHERF2, NINJ2, NOTCH1, NOTCH3, NOTCH4, NPC1L1, PAPSS2, PCTP, PDXP, PGM2L1, PHB2, PHKB, PKP3, PLCB4, PLCL2, PLP1, PNPO, PPIH, PPP6R3, PRPSAP2, PTK2B, PTPRB, PTTG1IP, PUDP, PVALB, QNG1, RAB15, RAB20, RAB33B, RAB38, RAD23A, RAPGEF3, RBP1, RBP5, REPS1, RGS14, RIMOC1, RNASEL, ROGDI, RPS2, RPS21, RRBP1, SAMHD1, SASH3, SAV1, SCAMP1, SCGB3A1, SEC23IP, SELENOF, SERPINB5, SERPINE2, SHARPIN, SHBG, SIRPB1, SLC3A2, SLC46A1, SLC8A3, SLFN14, SLIT1, SLURP2, SMAD1, SMPDL3B, SMYD3, SNCG, SNX27, SNX33, SPRR2A, SPRR2G, SRSF1, ST8SIA4, STRN, SULT2B1, SVEP1, SYNGR3, SYP, TBC1D13, TBC1D15, TBXAS1, TFF3, TFRC, THBD, TKTL2, TLN2, TLR1, TM4SF1, TMED8, TMEM179B, TMPO, TNFAIP2, TNFRSF18, TNNT3, TPBG, TRAFD1, TRAP1, TSKU, TSLIG3A, TTC27, TUBB2B, UBE3C, VPS13A, VTI1A, WDR91, ZDHHC20, ZNRF2
